Paper: PMC9830407
Source: Rummagene, which extracts columns of genes from supplementary tables. Genes are given as human symbols even where the study used another organism, and not in the table's order.

Column: mrm-17-1-881.nxml--Gene_with_defect
Genes (5): RSPH9, CFAP300, ODAD4, DNAH5, DNAH11
